Paper: PMC5386751
Gene lists read by software from the paper's tables and supplementary files (Rummagene). Names were converted to human gene symbols, whatever the organism studied; row order is not kept.

Column: oncotarget-08-20145-s004.xlsx-microT_CDS_targets-Gene_names
Caption: targeted by one or more of the most selectively exported miRNAs are listed in **Additional File 3**
Genes (1660): ADPRH, P3H3, TRAF6, PKNOX2, ERLIN1, NAA35, SOBP, DEPDC5, SH2B3, ARHGAP15, PTPRG, C19orf81, ALDH1A2, ZNF257, RBFOX2, IGF2BP1, GABRR1, H4C15, APOBEC1, LRRC15, ZNF420, MAP2K6, MBD5, GRB10, TSPY3, DDHD1, TBC1D4, YWHAZ, KMT2D, DCBLD2, RCOR1, PTCHD1, RFX3, IL6ST, HELLS, TNRC6A, VWA5B1, PANK3, ST8SIA2, SLC24A4, ALKBH1, TSPAN18, WDR82, KYAT3, HIF1A, CAPRIN2, FOXJ2, SIRPG, ZNF322, SUPT6H, CDC14B, SNX27, GOLM2, VAMP1, SMARCD1, ERBB4, ZNF250, WNK3, PNPLA6, CDKN2AIP, KIAA1958, EHF, NEK9, CSNK2A2, ARF5, BCL9, NLGN2, RASSF6, TRIP12, ZFHX2, TBC1D12, CCDC97, RASSF8, MAPRE1, RAD23B, NCEH1, ZKSCAN1, DEFB132, AIF1L, CACNB3, ZFP90, LRP4, OLFM3, CNOT6L, MAPK1IP1L, PSTK, DARS1, SLAMF1, CA5B, CELF1, NOTUM, TMEM242, PRKAB2, SIVA1, C22orf39, MED22, CROCC, RUBCN, PIK3C2G, CBX2, NFAT5, ITPR3, SCNN1A, ATP2A2, MTO1, EFCAB14, HOXB1, PIP4K2B, ARHGAP21, HMCN1, TMEM135, ACP2, LRP5, PTCH1, PNPO, GREB1L, FAM13B, APLN, CSNK2A1, ZNF776, COL5A3, SNX7, ZEB1, SLC24A3, PABIR2, SNX6, TMEM268, DNAAF4, LPIN1, MXRA7, SV2A, ESCO1, FBXO43, CFL2, PRXL2A, NR6A1, SAXO6, CYP4A22, CECR2, BAZ2B, TSG101, CTTNBP2, FER, FHOD1, ZNF570, HABP2, TENM1, TMEM181, CHEK2, THOC7, MSN, ARFIP1, USP8, MACC1, DSCAML1, RNF214, SLC35B2, R3HDML, RPE65, FAM9C, TET2, AAK1, ATF6, CAMK1D, AQP1, MFRP, PDE2A, SEMA4B, PDE8A, IFRD1, ZNF93, LGI2, GRPEL2, LDLRAD2, ERI1, EPO, TUB, ZNF100, ZC3H13, ATOX1, ADIPOQ, ZNF510, FOXP3, HMGCR, MAN2A2, RNF169, PARP16, VEZF1, SSH1, NLRP5, TTC5, CASP9, LYRM9, PTPN1, CEP89, MAVS, KRT80, C1orf21, LBP, ARSD, ARK2N, CRAMP1, DNAL1, P4HA3, DNHD1, SIK2, IQGAP1, RALGAPA1, ANKRD40, CEMIP2, MTCL2, PCDH17, VAX2, SLFN5, ARMS2, SERP1, NUTM2G, CR1, ZNF516, RHOG, ZFX, KMT2C, AR, TRAPPC8, YIPF6, RBM18, HDAC8, ASCC3, ZNF225, CD4, ALCAM, CFAP91, SEMA3G, UBA2, BACH2, ARRDC2, PMEPA1, GNAI1, RANBP17, LIN28B, RASGRF1, SDF2, LHPP, ELOVL6, GARRE1, INPP5B, CHPF, FAM204A, AMN1, ABHD17B, PPP4R3A, PRMT5, B4GALT1, BMP6, UGT1A8, CACNB1, EPOR, APOM, GOLGA6L6, ARHGEF40, DGKG, C9orf152, BRD8, TATDN1, MAB21L1, SLC30A7, DVL3, TBL3, BCL2L2, CCDC120, COL20A1, ZNF84, CEP72, SYNE2, ERVW-1, SETD2, MTPN, KCNIP1, ZNF846, EARS2, CTDSPL, WDR44, ACHE, MOB3C, NUFIP2, PABPN1, IKZF5, ST7L, YTHDF2, NECAB3, BBX, KIAA1217, PHLDB2, ATP1A2, ZNF441, MTREX, TMOD2, ABCF2, LONRF1, DESI1, AHCYL2, SHPRH, ATP6V0E1, NIPA1, NOTCH1, ZNF268, AGXT2, SNX1, PMP22, SLC35F6, LIN7C, JAK3, ZFP82, GRIK3, PITPNM2, RNF144A, RLIM, NEURL1B, CERCAM, GYPA, EGFLAM, ADD2, IL22RA2, EIF4E2, CACNA1E, STRN, TIRAP, TRIM63, DNAJC2, KIT, NUBP1, PIM1, RC3H1, SLC9A1, MLXIP, AQP11, BEND7, CEP85L, ITGB1, ARAP2, SNX33, RABGAP1, ZNF501, EXOC3L1, LIF, FNDC4, PRPF39, PAX5, ZNF814, ZNF586, DCAF16, ZBTB46, IPO7, KANK2, PIEZO2, POLR1G, TRPS1, NRGN, TSPYL4, SFMBT2, KCNB1, LRRC17, ABCC5, EZH2, RIPOR1, VCL, SERPINB8, KDM2A, NEXMIF, PARVB, XCR1, SOCS2, EPHA10, CYP2J2, UBE2W, ITCH, FAM171B, PSKH1, RYBP, RMI2, RAB9B, PDCD1LG2, LRRC3, TP53TG3, ATG14, TNS1, GPRIN3, ZBTB47, PPP1R12B, CREB3L2, NLK, CPA6, SLC22A25, MYRF, ITGA9, ANKRD52, ETS1, RNF41, ESRRG, NFATC4, USP14, CRISP1, CELF2, PCARE, MUC19, SLCO5A1, INTS8, MYOZ3, CAV1, CCDC27, GOLGA6L1, IHO1, DELE1, OR2B11, HLF, THUMPD2, CRY2, NYNRIN, TRMT2B, ERC1, XKRX, ULK2, PLP1, TIGD5, EVX1, CASR, CHCHD5, GDPD5, UCK2, GABRB2, SNAI2, ZNF609, GINS4, TSHZ1, CCNJ, CAMK1G, STXBP5L, ERP27, PHACTR2, ANKRD12, VIPAS39, LRRC7, RHOA, ZNF618, C1QTNF5, CFAP44, DAZ2, ZNF283, POLE3, CHRFAM7A, CERS2, ZNF432, DNAH3, CNOT12, ZCCHC4, RNF44, DRC1, TNRC6B, PDZRN3, DEPTOR, ITIH5, ZBED4, SULF1, FSTL4, RASGRF2, RIOK3, ZNF318, UHMK1, LPGAT1, LRG1, SNX14, ELOVL1, KSR2, ZNF248, GLYCTK, HSPA12A, ADAM19, ERICH1, ZNF226, CHMP7, TMOD4, PPP1R36, UBALD2, VAMP3, FAM168A, LNP1, BSND, ACAA1, PTBP1, FBXO22, TM2D2, NDUFB4, MTX3, PPP1R13L, SH3BGRL2, VEGFD, GLG1, MTURN, B4GALNT3, TM4SF18, ZFP1, SNW1, ST8SIA3, CYP11B2, DAB2, NBPF20, SRGAP2C, FAM13C, NOTCH2, ZNF468, SLC35D1, GCC2, POGK, ATL3, ZNF577, SNX17, CLEC4F, PAEP, RSPO3, ADNP, COL12A1, ERBB2, RPL37, SNTB2, TRIM46, ACTG1, ARHGAP1, SLC9A6, CBY2, GXYLT1, DAB2IP, EFNA1, EEPD1, ARK2C, ZNF132, TMEM260, SLC25A32, MAPK4, ZC3H6, CEP192, CD82, TM2D1, SLC2A1, CYREN, TFDP2, SH3PXD2A, MKRN3, SETD1A, CTDSP1, TNKS, IGSF3, ZNF3, ZNF710, ATE1, MITD1, ARRDC3, IKBKG, VTI1A, FAM227A, FNBP1L, MAP3K5, PROX1, TMEM238L, MAP1LC3A, CCL14, ISL2, PDCD5, GIMAP8, AKAP1, ECE1, LNPK, TMEM63C, MGAT4B, WBP1L, NAA40, DCLK1, FOXP2, SUMO1, ZSWIM8, AK5, LRRC59, SOS1, RAP1GAP2, ZNF547, PLPPR4, CCNDBP1, URGCP, CXorf66, MAT2A, PFKFB3, KRT222, PABPC4L, ZNF266, P2RX7, SLC29A1, GPATCH8, SNN, XPR1, ADCY1, PPP2R3A, CRYBG3, FAM186A, PIK3C2A, PREB, ATP7A, RPL37A, TNFAIP3, DST, IL17RE, SPIN3, KCNJ10, CADM2, MED12, SAMD4B, ERF, CALCOCO2, IRGQ, CDKN2A, LYNX1, SNX13, XYLT1, FAM120C, CD276, GBP4, SKIC2, FAM117A, LPCAT3, SLC6A13, RBPJ, ACACA, ARID1A, CDK14, DDI2, DPPA4, PEA15, SIRT1, CAPG, GPS2, ST3GAL4, SMARCA2, PRR20E, KIF3B, CNOT9, GLIS3, SCHIP1, LRRC49, HYCC2, LUZP4, ZNF551, KMT2A, LETMD1, CNST, CHST14, KDM4A, BLMH, BTBD7, CKMT1B, IGDCC4, PRLR, ELMOD3, MORN4, MYO15A, RAP2C, SERPINE1, ZNF462, BNIP5, MATN1, ANKRD45, TRIM44, SPIRE2, TSPAN9, AMER1, ZMAT3, KIF13A, DLK2, TLL1, TEAD1, TCF12, TUBA1B, ZNF75D, IMPDH1, CIPC, MAPKBP1, SCAPER, NDST4, PITPNA, TGFBRAP1, ADAMTSL5, ATP6V0B, SHISA6, UBE2E3, SYT2, ABTB1, OSBP, GATAD2B, SYT14, TEP1, NHSL3, PTPN9, ATXN7L3, MAP3K2, YOD1, INTS3, CYP2R1, PER2, ETV5, JAG1, NKAPD1, MDM4, IL17RD, LHCGR, FAM193B, ZNF563, SANBR, GLI3, DLGAP1, PBX1, REEP2, ZNF655, CLYBL, LINS1, ZHX3, PSG4, ARHGEF39, VAT1, UBIAD1, ASXL1, SLC2A2, ATF2, RHOBTB2, ABCB10, B3GALT5, ARHGAP12, NUP205, CYP8B1, SMARCA4, SLC1A7, EYA4, MAPK1, ABCA1, SRGAP3, CAMSAP2, CHP1, UBTD1, SIRPB2, USP46, FBXO40, NBPF10, LPP, ZNF778, ZNF844, USP13, NFIL3, SELENOM, PDE4B, VCY, LRRC36, WDR25, NCR3LG1, FANCA, IRAK3, ANTXR2, CTDSP2, LIFR, CREBRF, FBLN7, GTF2H5, FAM78B, SUPT4H1, BAX, MED1, MBOAT2, MON2, VPS18, TMEM120B, TXNRD3, NAA30, AMMECR1, PRKD1, TLE4, CCDC80, TSKU, CASC3, AKAP13, CRIM1, ARHGDIA, TARBP2, JPH4, TAX1BP1, INO80C, ABCD3, STK40, GPR180, FAM107B, CAMTA2, ORC3, GOLGA6L2, PTPN12, PLEKHG4, FAM20B, DIPK2A, REV3L, PDPN, EVPLL, TOM1, SSBP4, ZC3HAV1, PITPNM3, ATP6V1C2, SPTY2D1, ZNF35, RYR2, NSRP1, CTC1, NTM, MTUS1, IL4R, PPP1R12C, JPH3, POU4F1, RAD51C, MEGF10, XBP1, DGKE, C17orf107, SMARCAD1, ZNF667, MARVELD2, NRK, ZNF704, DRC9, ABHD1, ABHD4, VCX2, MOB3B, AQP5, TRPV4, TCF4, PRR20B, PCDH19, SERBP1, PIK3CB, MDGA2, ZNF14, H2AZ2, CSNK1G1, GIGYF2, SAR1B, STK4, SCN4A, WASHC2C, CELSR1, XPO7, ZMYM3, FN3KRP, TMEM266, PHACTR4, CAMK2A, TGFB2, UBN2, PRR23D1, ZNRF3, CEP350, PCDH15, ZNF180, TRIB3, RIC8B, PPARG, GCNT2, HOXC4, ZNF23, ERMP1, EHD4, TANC2, ACTR3C, PARPBP, PLXNA4, SELENON, SCN7A, EDA, EDIL3, OSBPL3, PAPPA, ADGRA2, CRYBB3, FLRT3, MAP3K12, MTRF1, NOL4L, ORM1, SETD5, RIC3, PKN2, VCY1B, PAPOLG, CD44, E2F2, SLC1A4, SGSM2, POTEM, NTRK3, PRUNE1, FGFRL1, PURB, REV1, AGBL5, SET, NRG1, TCTA, CPS1, PTBP3, SCN8A, P3H4, AMBP, MTR, LMAN2L, ZNF629, XPO1, N4BP2, PPIG, NCOA2, ZNF605, STEAP2, SH3PXD2B, TMEM63B, CACNG7, ZNG1E, CDH26, WASHC4, ZNF189, LVRN, BRCA1, CDH2, KPNA6, TBC1D9B, TRAPPC10, ILK, SEC24C, SHOC2, ZBTB38, TRDMT1, PFDN6, ODAD3, FETUB, DHX30, TNFSF4, YAF2, PDXK, PIGB, INO80D, TUBB6, CD84, TCF7, ZNF625, KIAA1671, PDS5A, NFYB, PAM, BBOF1, ZNF527, PTPN4, QSOX1, FAM107A, TDRP, EPM2AIP1, ABRAXAS2, DCTN3, SCAMP2, LRGUK, DENND1B, SLC12A5, KIF26B, OPHN1, ANXA5, LRRD1, TFEB, MOBP, CACNA1C, ACTR10, RPS6KB1, FPR3, MORC4, OTUD6B, NCAPG, NSD3, ADAMTS9, DPF3, HS1BP3, HES7, PFKL, ZNF573, CCAR1, VHL, STAC, ATOH7, SPATS2, ZNF300, NBPF3, PRKN, ATP1B2, ZNF112, RELA, CNTN4, CCDC171, RIMBP2, OR3A2, SCAMP5, BICDL1, WASF2, CARNS1, TRIM55, TMEM169, SARNP, SNRNP27, MYRIP, NBPF15, CREB1, PRKAA2, CRELD1, CDH12, CELF6, MLEC, PHF8, ZNF587, SLC25A23, TUBA1C, TRIM37, FZD4, SP1, KCNH8, FRYL, TRIM33, IFNLR1, GMPPB, THBS2, PRR23D2, SNX12, ELMOD1, CCDC81, SSR3, TECTB, DSEL, TRIM21, ZNF334, POC1B-GALNT4, SLC4A7, ITIH6, PRR3, CALCOCO1, TAF9B, TGFBR1, BCL9L, TBC1D31, STK32A, MR1, ANKFY1, PRIMA1, FRA10AC1, PAIP2B, MAP9, NSUN7, TRIM10, ZC3H4, INPP5J, MAGEC3, ISCA2, RORC, ZNF615, IKBKB, ZNF492, TMEM167A, CTNND1, RAB22A, VAPB, CHMP2B, THBS1, ARCN1, MAP3K9, VGLL2, CCDC30, TLCD5, XPO4, ARSB, NBR1, SSH2, STXBP6, POTEC, PLD5, PRX, KIF1C, SLC43A2, EXPH5, SLITRK4, ZNF461, GPD2, ALPK3, PHKA1, CDH19, NES, MAGEC1, TENM2, NUP98, ARL16, SIGLEC8, KAT6A, STOX2, LOXL4, CMTR1, SLC35D4, CNN1, C12orf42, STMN2, UBXN7, MPDZ, USP21, NALF2, SRF, AZGP1, CCR5, MXD1, WBP11, ITGA3, NUTM2F, KCNC4, ZXDC, TENT5C, NRP1, TOMM34, ZNF782, FARP2, PPM1B, MRPS22, YWHAQ, TMEM132B, LANCL3, UTP25, CASP10, CCDC136, TRIM11, LDLRAD4, TEX19, SLC35F5, SNTN, ZNF592, BDP1, APIP, BRD4, MYO1D, PTS, ARPP21, SERPINA1, TNS2, RAB27A, CIAO2A, PRTG, DAO, USP31, BAZ2A, ABL2, DLGAP2, CFAP52, RHOU, ZSCAN29, SYNGR1, LIPT2, ZNF44, ERCC6L2, FN1, OAS2, RBM25, LMNA, EIF2S2, FXR1, SYNCRIP, HELZ, VASN, GOLGB1, LCP1, DNM1L, CACNB2, ERAL1, APOBEC3F, IFT88, WDTC1, SGO1, LY6K, SMAD4, NYX, CD300LG, OSBPL9, CFAP69, FGD1, DDX10, CBX5, ZNF559-ZNF177, SORCS3, TRIM66, ZNF672, PDE1C, TMEM116, CRKL, SLC35F1, CD47, MLLT11, GGCX, GRM2, ZNF33B, MINK1, APOBEC3D, DHCR24, CCDC39, HEATR1, CHIC1, PHF19, SUV39H1, RBM24, PDGFRB, CHIA, NDC80, PODXL, IDNK, CHST7, ADAMTSL4, LDB2, PALM2AKAP2, ONECUT3, NR3C2, C1QTNF6, TP53TG3B, STAT6, WDR83, RANBP10, GHRL, GIT2, PLS3, AGO1, ZNF398, WDR55, CRCP, WWC3, COL19A1, ITSN2, CHRNA7, HS3ST3B1, IFNAR2, NBL1, RORB, ODF2, DLC1, PPP1R16B, NBPF12, CACNA2D3, DMRTB1, SV2B, USP53, FAM219A, KCND2, CYP7A1, CBX1, AGO4, WAPL, PLSCR1, IPO8, KLF12, EGR2, COQ10A, RNF8, HAS2, RAB11FIP5, TXNDC15, SERTAD2, CSF1, PHF3, CD244, SCAP, DAAM2, NEMP1, PRMT8, FRMD8, SUDS3, ALDH6A1, KPNB1, ZNF439, RPGRIP1, ARHGAP32, TMED8, TMEM182, FDXACB1, OAS3, SEC31B, INHBA, SZRD1, DPF2, POTEF, CEACAM6, LSM12, TCP11L1, C10orf67, SIAH3, PLXNA2, HYCC1, STARD9, SYT9, ARHGEF5, KIF18B, UBE2Q1, RAB3B, CD93, SEL1L, MLH3, USP9X, CHRNB4, MYB, DCPH1, CFAP57, GPR183, ZNF140, UGP2, PGPEP1, TSLIG3A, NWD2, EGLN2, DAZ4, ZNF709, TPP1, LRP3, BTG2, VMA12, LCOR, AP1M2, GALM, HIC2, CDH8, TXLNA, IL17RC, ZG16B, PIPOX, NPAS3, BPNT2, SOX9, DDR1, HLA-DOA, NUTM2D, ATP6V1B1, RIT1, GABRE, EML6, ITPRIP, DTNA, FBXO32, ATMIN, G6PC2, RAF1, CSRP1, POLR2A, UBR1, PICK1, HES5, CORO1C, EXOC8, SKAP1, SAMD14, AP3M1, TACC1, REPS2, APTX, ROCK1, NCOA4, CLCN3, PARN, RDH10, EML3, ARL10, MIDEAS, CAPN1, RPL15, VASP, ARPC1A, NR2C2, CAPN9, RBMS2, BMP2, CYP2B6, PRKG1, POTEG, CHMP4A, CUX1, SOX6, RAD50, KDM5A, BBIP1, ALS2, ITGB8, MYH9, EVI5, RNF213, ZNF780B, RPH3A, ZNF286A, LMX1B, SLC45A3, CD22, VGLL3, TPP2, DCX, ZNF558, BLOC1S1, TNFRSF10D, NUCKS1, RBM23, NCS1, MTA3, ZFYVE26, TIAM1, DLST, SCN2B, REG3G, VSIR, ZNF502, SGCB, NTPCR, AP1S1, ZNF581, MECOM, CCDC180, BIN2, CEMIP, DIAPH1, CTXN2, UNC13A, ZBTB10, BCL2L11, ZNF721, HHIP, GPR26, ERO1A, UNC5C, SIPA1L1, DNMT3B, EVC2, NBPF9, FRG2B, APOBEC3B, KCNA1, PPM1D, AREL1, RNFT1, ARMH3, ABTB3, PAPSS2, CDON, MAML1, LHFPL4, GUF1, NATD1, ATP5MJ, TP53TG3D, ATP8A2, USP39, HHEX, HAL, EAPP, CS, TRNP1, G3BP1, U2AF1, SSR1, GLS2, ZNF26, ATG2B, IPO4, RAPGEF2, TMEM109, HIVEP3, CRACR2A, MBNL3, RICTOR, GGA2, CAP1, GRM1, TMEM217, ZNF233, NFATC2, EPB41L4B, STX2, MED8, RIPK1, PPP1R3G, MAP3K11, KDM3B, TRIM29, DAZ3, TDRD9, CHD9, ZDHHC9, ZNF835, TPM3, RHBDF1, CCDC74A, TMEM201, CRTAP, HMGN2, SPOCK2, FBF1, LSM14A, ITM2A, NUDCD3, DDA1, ARFGEF3, TTC9, DNAH2, B3GLCT, SUCO, SPATA19, ZNF566, STRADA, CFAP418, DTL, MAP3K4, RAB5B, WIPF2, DHX35, ZNF471, LCORL, SOS2, SUFU, MTMR10, APBB1, TSPOAP1, TAOK1, SNX30, GSK3B, CFAP107, PDE7A, CD96, CCDC14, PPIF, TECPR1, SLC25A37, WWC2, PAPPA2, BCL7B, SYNPO2, JMJD8, MMS19, MYCBP2, ELAPOR1, PNKD, ANGEL1, ZNF440, PPM1H, LRRTM3, TAFA2, TMEM154, TERF2, TRIM2, H4C16, APBB3, AGBL2, USP3, PFAS, SLC44A1, NHLRC2, MECP2, CDK16, RAD52, NECTIN1, SLC35H1, ARHGEF26, ZNF700, ZNF608, CRNKL1, FIRRM, PPDPFL, SLC17A3, ZFP69B, NAA15, AHCYL1, SNRNP48, TTC39A, IRAK2, RETREG2, KANSL3, NRG3, ETF1, ZNF763, CASK, SMOX, SMARCC2, KRABD5, ZNF627, SAMD4A, NFATC1, NPR3, WDR33, SEMA3F, FZD6, H4C14, TRABD2A, FAM135B, KCNJ5, CNOT6, TEX13B, CD5L, PRDM13, PI4KA, WDR83OS, SDHAF2, FBXO45, STRADB, TPRN, POLE, VCX3A, VANGL1, POTEH, RCC1, NFIB, ABHD17C, BICC1, OSR1, FAM13A, RNF6, NBPF11, ACE, ATF7, ANKS6, DHX58, KRT20, TUBA8, MCM10, NMT1, ARID4A, MYO9A, ONECUT2, TGFBR2, PRMT9, LMO3, TBC1D10B, TIMM23B, RIMS2, TP53TG3C, FRG2, STAU2, FBN1, SLCO2A1, OTUB1, DCDC2, WIPF1, MAX, RRAGD, BOD1L2, SLC36A1, FPGS, PHF20, THEM5, ZNF419, CCDC68, SLC6A2, NCMAP, MS4A6A

Column: oncotarget-08-20145-s004.xlsx-microT_CDS_targets-Ensembl_Transcript_ID
Caption: targeted by one or more of the most selectively exported miRNAs are listed in **Additional File 3**
Genes (1644): CAMK1G, ILK, CASP10, RORB, ZNF618, IFRD1, IPO4, WDTC1, ZDHHC9, CDKN2A, TUB, ATOH7, CCNJ, STAT6, C12orf42, WDR82, LRRC17, ZNF439, CFAP107, CHRFAM7A, VGLL2, VAMP3, PPP1R3G, NFAT5, ZNF704, SCN8A, CKMT1B, TCF12, ANKRD40, APOBEC3D, RYBP, MTUS1, EGFLAM, HS1BP3, ARK2N, SLC35F1, NAA40, RIMS2, NDUFB4, PPP1R13L, PRLR, DAAM2, TRIP12, TSHZ1, VTI1A, MRPS22, ZNF3, CFAP69, WDR55, TDRD9, ARPC1A, CHST14, POLE3, CD300LG, DTL, TSLIG3A, PRKAB2, GLS2, ITM2A, SIPA1L1, NSRP1, AZGP1, SCN4A, KYAT3, HMGN2, ALCAM, PDCD1LG2, TBC1D31, MECP2, SNX13, ARID4A, ARHGEF5, TMEM63B, DTNA, LRRC59, IDNK, RAP2C, CYP8B1, NHLRC2, ITIH6, RSPO3, STAU2, TSKU, MAT2A, PDE8A, TCF7, VSIR, DPF2, FZD6, OAS2, NFIL3, CHMP2B, PPIF, PDPN, LMO3, EPM2AIP1, AMER1, TMEM182, NHSL3, HYCC2, SPATA19, KCNA1, MAP3K9, OTUB1, WDR44, LETMD1, CTTNBP2, SNX12, CCDC97, SLC43A2, CHST7, ZNF75D, THBS2, ALDH6A1, ZNF419, YWHAZ, GSK3B, HHIP, CCDC74A, EIF4E2, FOXJ2, AR, APIP, TUBA8, AHCYL1, CACNB3, DEFB132, CELF1, TP53TG3C, CD44, ASXL1, CRIM1, KCNJ10, IPO7, AGXT2, TM4SF18, SNRNP48, ZNF587, ACTG1, EHD4, DRC9, CREB3L2, SERPINB8, ACHE, CCDC80, TENM1, HHEX, CNN1, BAX, TMEM169, CELF6, GRIK3, UCK2, SHOC2, CEP85L, TMEM116, HAS2, SNW1, RAB3B, RICTOR, CEACAM6, DDI2, BICC1, DSCAML1, ARSB, TRAPPC10, IL17RE, SLC30A7, SEPTIN4, MITD1, SNX6, RIPK1, MOB3B, COL20A1, CTDSPL, CERS2, MTPN, VASP, CRELD1, ADAMTSL4, NRGN, PRMT9, KANSL3, LMNA, PROX1, DAO, ZMAT3, GPR180, EVC2, TM2D2, TRIM37, EFCAB14, NTPCR, POGK, CS, GINS4, STARD9, TXNRD3, RANBP17, SERBP1, CAPN9, ALPK3, DMRTB1, REPS2, INHBA, PHF8, SET, DDR1, TNFSF4, PHACTR4, TMEM181, PIK3C2G, FNBP1L, ZBTB47, RASGRF2, CYREN, PPIG, ANGEL1, PIGB, ZNF286A, TEAD1, TSG101, EXOC3L1, POTEG, ZNF100, PMEPA1, BMP2, CCDC14, STRN, SLC2A2, ZNF322, SYT14, PRMT8, CRCP, NUTM2F, EVX1, CORO1C, DLC1, SELENON, HIF1A, ZNF468, LRRC15, CRNKL1, TMOD2, ZNF189, DLST, MECOM, NUTM2G, SNX7, P3H4, SMARCA2, CAMTA2, THUMPD2, CNOT9, MON2, TIAM1, TMEM167A, ZNF510, C10orf67, IPO8, RAB9B, PAEP, NEURL1B, ORM1, FXR1, SUCO, YTHDF2, TRIM66, ATP5MJ, ITGA9, EARS2, TMEM217, MYOZ3, SNTN, CDH19, PLXNA2, OTUD6B, CLCN3, CDKN2AIP, BCL9, RC3H1, ZNF570, EAPP, ZNF334, EDIL3, AQP1, ZBTB46, ELOVL1, RNF213, PAPPA2, LNPK, KSR2, THEM5, NEK9, PHKA1, ONECUT3, INPP5B, CTDSP2, SNX14, ATP8A2, AAK1, SLC35D4, WDR83OS, TOM1, ACTR10, STEAP2, H4C16, BICDL1, PTPN9, CCDC81, GDPD5, BACH2, CHD9, NR2C2, PAPSS2, SAR1B, MBOAT2, SUV39H1, CSNK2A2, CHMP7, LRG1, RNFT1, USP46, HMCN1, IFNLR1, EGR2, NSUN7, UBA2, RNF8, ZNF44, PLS3, FAM193B, MAB21L1, ZXDC, SYNCRIP, IL6ST, TRDMT1, BPNT2, RBM18, CERCAM, ARHGAP12, ADCY1, RIC8B, ZNF844, BDP1, DAZ4, ZNF501, ABTB3, SGO1, EZH2, LIFR, YWHAQ, NES, ATE1, ITGA3, ZNF551, RDH10, CASK, MYO15A, C1orf21, PKNOX2, CDK16, TSPYL4, MARCHF6, ZNF581, EML3, HLF, KCNB1, GABRB2, LIF, KAT6A, ADAMTSL5, CFAP44, CA5B, RBM23, TNFAIP3, CEP89, MTMR10, MGAT4B, SOBP, FN1, CASP9, OSR1, DCAF16, RPGRIP1, MYCBP2, PREB, ATP7A, TCP11L1, CAMK2A, CSRP1, SEPTIN11, CD244, KIAA1958, LSM12, FRG2, TNS2, DHX30, NTRK3, PPM1D, PPM1B, IGDCC4, PTCH1, SGSM2, BCL2L2, DDX10, CD276, SEC24C, RAB5B, TCF4, C19orf81, ZC3H6, CPS1, NR3C2, SLC22A25, MAP3K12, ADPRH, NRG3, HSPA12A, CNST, SPTY2D1, LBP, MTURN, REEP2, LOXL4, NAA35, POLE, INO80C, GLIS3, ZMYM3, JPH4, G3BP1, JAG1, TUBA1B, NCEH1, RYR2, MAPK1, PABPN1, PARPBP, WWC3, NLRP5, SIAH3, EYA4, PRR23D2, SEC31B, SUFU, ARID1A, FAM186A, LCOR, TRIM55, TUBA1C, IL17RC, C9orf152, SLC6A13, FAM171B, SAMD14, ABL2, DNM1L, LRP3, ZC3H4, SSR1, RUBCN, RNF6, ZNF420, MED22, RNF214, ZNF250, ZNF763, PFKL, FETUB, TPRN, EXPH5, PIK3C2A, FRA10AC1, SNN, GCC2, LDLRAD2, CAP1, CBX5, IRAK3, ZNF558, VAT1, GYPA, LRRD1, ZNF625, TRIM44, CTXN2, PER2, GARRE1, KRT80, LDB2, GABRR1, TERF2, FGFRL1, AGBL5, GABRE, KIF26B, RAD52, APOBEC3B, MSN, TRIB3, GOLGB1, SIVA1, DCPH1, HOXB1, RBFOX2, EPB41L4B, MBNL3, RLIM, MARVELD2, MUC19, SV2A, ZNF629, PRMT5, PRKG1, TPP2, TXNDC15, UBE2E3, TANC2, KDM2A, PPARG, CFAP91, MTCL2, LPIN1, MED1, GLYCTK, GMPPB, SHPRH, UNC5C, CACNA1C, ERICH1, CFL2, NCS1, ZNF586, ZNF432, APBB3, ETV5, SETD1A, CROCC, UBALD2, MAX, DELE1, P4HA3, FBXO43, GLG1, SARNP, GIGYF2, E2F2, ABCB10, PRTG, ST8SIA2, CASR, TRMT2B, ARFIP1, PCARE, RFX3, KCNJ5, FZD4, BBIP1, CRYBG1, ZNF93, MTO1, RCOR1, FBXO22, BTG2, STX2, TNRC6B, TLCD5, G6PC2, TSPY3, VCY1B, UBTD1, PDE2A, SUPT6H, NECAB3, MLEC, CMTR1, ATP6V0E1, TBC1D10B, KDM3B, EVPLL, OR2B11, TMEM201, PSG4, MLXIP, ABCD3, SKIC2, IMPDH1, ITPRIP, ZNF782, DIPK2A, TDRP, KRT20, DCBLD2, VCX3A, SPATS2, TMEM132B, R3HDML, FBXO40, SORCS3, UGP2, RASSF6, SLC9A1, AIF1L, HABP2, TATDN1, GGA2, AMN1, NCAPG, MYB, TRPS1, RAD50, PGPEP1, AQP5, CLEC4F, DESI1, PICK1, MAPRE1, FAM120C, STRADA, SSBP4, CHPF, LGI2, ARK2C, OSBPL9, STK4, ABHD17C, USP13, COL5A3, GCNT2, RELA, DGKG, BCL2L11, ZBED4, NRP1, TGFBR1, MS4A6A, KMT2A, VCL, SERTAD2, PITPNA, MAPK1IP1L, POTEC, TP53TG3D, ZNF563, ABRAXAS2, TRIM10, PAIP2B, ZBTB38, RPE65, SLC24A4, RCC1, ZC3H13, ZNF846, RIT1, CRYBB3, CHCHD5, TAFA2, C1QTNF6, ANKRD45, NMT1, MAVS, NUFIP2, PCDH19, RNF41, WBP11, TXLNA, SPIRE2, PRIMA1, SCAMP2, JAK3, ARRDC2, CD47, PTPRG, MAP2K6, KIAA1217, ARCN1, BAZ2A, RPL15, CRY2, ARAP2, FAM13B, CD4, DDHD1, WBP1L, ST7L, ZNF710, REV3L, PPM1H, DHX58, RPH3A, TRIM11, BMP6, ZFP82, IL22RA2, WIPF1, CEMIP, SLC24A3, B3GLCT, LRRTM3, ZNF709, ARHGAP21, ZNF112, ZNF84, PRR23D1, LVRN, ODAD3, ASCC3, CD5L, GRM1, KPNB1, ZKSCAN1, PSTK, WIPF2, KIF3B, FLRT3, VGLL3, LIN7C, TBL3, SMARCD1, ERC1, FAM227A, PPP1R12B, ADIPOQ, PFKFB3, ERCC6L2, PMP22, ALDH1A2, DNAAF4, ZNF23, HDAC8, HDGFL2, SLC35F6, AHCYL2, B4GAT1, NOTCH2, PPP1R36, ERF, KPNA6, TSPOAP1, NR6A1, ELOVL6, INO80D, IFNAR2, ZNF233, PRKN, SLC6A2, VCY, NSD3, SAXO6, DARS1, LMAN2L, ARHGEF39, CEP72, GPATCH8, MOBP, ATG2B, ACTR3C, SLC35H1, FBN1, ZNF26, TMEM135, PAX5, VCX2, MAP9, TRIM21, TLL1, SUPT4H1, ISCA2, TBC1D9B, LRGUK, MFRP, MAP3K11, PHF3, B4GALT1, CD96, RAD51C, NIPA1, NOL4L, SNAI2, NFATC1, SEMA4B, NBPF3, ORC3, PPP1R12C, RNF169, POLR2A, FIRRM, SLC25A32, ITSN2, ATF2, GALM, SLFN5, ERBB4, POLR1G, ABHD1, CHIA, SMARCA4, SH3PXD2A, NPAS3, ZNG1E, IGF2BP1, OR3A2, MAP3K5, LIPT2, MAGEC3, HELZ, TBC1D12, LHCGR, XPO7, LPGAT1, ZEB1, SOS2, PARP16, PALS2, CDC14B, GRPEL2, MDM4, CREBRF, ETF1, SULF1, CACNB1, IKBKB, ZFYVE26, ISL2, GRM2, DAB2, PFAS, KRABD5, RAF1, BLOC1S1, TMEM242, FAM107A, NLGN2, FAM20B, ARF5, VPS18, LRRC7, SNX17, PIM1, ZFX, DPPA4, CIAO2A, SRGAP3, GATAD2B, FPGS, EGLN2, TECPR1, CCDC68, BRD4, PTCHD1, VAPB, PNPLA6, ATF7, SERP1, CADM2, MCM10, TRPV4, KIAA1671, DLGAP2, IRAK2, WASF2, SYNPO2, NDC80, SETD5, STMN2, MXRA7, SLITRK4, PDE1C, CYP2R1, PRR20E, ZNF318, SYNE2, CAMK1D, PDGFRB, ATF6, ERLIN1, PODXL, CDON, CECR2, MYH9, UBN2, RPL37A, RAD23B, ARMH3, PRKD1, P3H3, NAA30, DIAPH1, TNS1, ZNRF3, TAF9B, MORN4, ERI1, PRX, NFATC2, ZNF559-ZNF177, RASGRF1, POC1B-GALNT4, SPOCK2, TTC9, SSH2, PTPN12, PLXNA4, BTBD7, TM2D1, HOXC4, STK40, RAB22A, SOX6, WDR25, SIGLEC8, ACAA1, HS3ST3B1, LUZP4, RHOU, XPR1, DGKE, BCL7B, ELAPOR1, PTBP1, ITGB8, ARHGEF26, HIVEP3, CACNA1E, USP21, ZC3HAV1, TGFBRAP1, PIK3CB, RHOA, PAM, RHBDF1, SLC1A4, SERPINA1, QSOX1, USP3, RPS6KB1, CRISP1, CASC3, PLPPR4, RMI2, ZNF605, PLEKHG4, ZHX3, APTX, PCDH15, FGD1, ARSD, USP8, CHMP4A, APOBEC1, MAP3K4, SH2B3, ATOX1, IQGAP1, SSR3, ZNF547, KIF1C, LMX1B, LCORL, NYNRIN, TENM2, CNOT6L, ATG14, NCR3LG1, PAPPA, FRG2B, ZNF268, UBE2Q1, USP31, HAL, ZNF776, GXYLT1, SPIN3, USP39, B4GALNT3, ZNF140, CSNK1G1, ZNF35, SETD2, NDST4, CALCOCO2, EVI5, TFEB, SFMBT2, CHRNA7, CRAMP1, ABCF2, CHRNB4, NLK, ZNF461, TEX13B, SGCB, SNX1, KMT2D, SLC35D1, MTR, GUF1, PFDN6, CCDC171, ZNF14, TENT5C, MAPKBP1, CPA6, IRGQ, CRTAP, MAPK4, POTEH, ZSWIM8, UBXN7, DHX35, APOBEC3F, MAN2A2, LRRC3, MMS19, TMOD4, PPP1R16B, TET2, SELENOM, TRIM46, OSBPL3, TACC1, DVL3, TBC1D4, CD93, ATP6V0B, JMJD8, ATP6V1B1, SSH1, KCNC4, ZNF778, PLP1, GGCX, ERMP1, SDF2, RBM24, CSF1, AMMECR1, USP9X, PRXL2A, RBPJ, PDCD5, NBR1, AKAP13, PHACTR2, FAM13A, ELMOD1, BRD8, RANBP10, DSEL, KIT, CLYBL, DLGAP1, PARVB, UTP25, TMEM268, SOCS2, SCAP, DCTN3, CAPRIN2, TSPAN9, TNFRSF10D, WDR83, TRIM33, SLAMF1, ERAL1, THBS1, NRG1, POTEF, JPH3, SCAMP5, PTPN1, DRC1, PDZRN3, CDH2, AMBP, DNAH2, ACP2, ZNF440, ROCK1, EXOC8, EPOR, ZCCHC4, LNP1, LHPP, PARN, LRRC36, ZNF592, CNOT12, TLE4, ATMIN, CRYBG3, ZSCAN29, MIDEAS, DCDC2, WNK3, PABPC4L, CALCOCO1, FER, NEMP1, LONRF1, ERBB2, GLI3, MED12, SRGAP2C, TAX1BP1, WDR33, ZNF441, SLC4A7, PIPOX, MYRIP, SYT2, LINS1, TMEM120B, ATL3, TAOK1, NUBP1, EML6, VIPAS39, CR1, ZNF300, ANKRD12, PBX1, ZNF471, PDXK, FBXO32, TGFB2, EHF, CTNND1, TPM3, MYO1D, SCNN1A, EPHA10, IKZF5, SLC25A23, CFAP418, TEX19, ZNF814, SLC35B2, CUX1, MOB3C, SIRT1, GHRL, WAPL, ZNF283, ADGRA2, ANKRD52, IHO1, LDLRAD4, ITPR3, SIRPG, CNOT6, CD82, ZNF226, TCTA, VEZF1, DHCR24, GOLM2, SCAPER, ARHGAP1, LRRC49, TEP1, ZNF608, HMGCR, STOX2, P2RX7, DEPTOR, RIPOR1, NFYB, CAV1, TRIM29, PHF19, DNAL1, DLK2, ZNF257, ATXN7L3, MTX3, KMT2C, ZFP90, NUP98, PSKH1, SLC44A1, BCL9L, SCHIP1, ARMS2, NTM, APOM, ALKBH1, SERPINE1, TTC5, CACNB2, IGSF3, KDM4A, TP53TG3, CTC1, RETREG2, HES7, SLCO2A1, VAX2, SMARCAD1, TPP1, EPO, PI4KA, CCDC136, ARHGAP15, ZNF462, MAP3K2, AK5, EEPD1, PDS5A, VASN, PITPNM3, TMEM260, SCART1, XBP1, VAMP1, ARFGEF3, HLA-DOA, REV1, SZRD1, ZBTB10, NFIB, STXBP6, ANXA5, TOMM34, MACC1, CDH26, TMEM109, C17orf107, ZFP69B, ODF2, CBX2, CARNS1, STK32A, BAZ2B, DCLK1, SCN2B, B3GALT5, RORC, SNTB2, ABHD4, ESCO1, TMEM266, SLC29A1, FAM135B, TRAPPC8, ZNF577, TMEM238L, TP53TG3B, ETS1, MED8, REG3G, TMEM154, NWD2, ARRDC3, RAPGEF2, ZNF492, PTPN4, ADNP, VANGL1, AREL1, CEP192, RHOBTB2, GRB10, SCN7A, TUBB6, PRR20B, VHL, HIC2, ZNF780B, SNX27, ZNF180, MLH3, GIT2, CREB1, SNX33, SP1, SEMA3G, PPP4R3A, FAM168A, MYO9A, VEGFD, SLC36A1, DNMT3B, FAM117A, XYLT1, CBY2, CELF2, GPR183, SMAD4, ANTXR2, CCNDBP1, LANCL3, TNRC6A, GOLGA6L2, ZNF527, NOTUM, ZNF655, URGCP, CCDC180, SYT9, ELMOD3, AGO1, TRIM2, EDA, SLC12A5, ITCH, RIMBP2, SRF, FAM219A, CCDC30, GPRIN3, BEND7, PCDH17, CACNA2D3, INTS8, PURB, ZNF609, CYP11B2, CD84, H2AZ2, KCND2, FARP2, ATP2A2, YOD1, CHP1, CXorf66, DENND1B, ST3GAL4, BOD1L2, CFAP52, CFAP57, NYX, ANKS6, FAM107B, TRABD2A, ITIH5, ZNF266, PKN2, ERO1A, WWC2, AQP11, GIMAP8, BLMH, TIRAP, TGFBR2, RNF44, ZNF721, ZNF667, IL17RD, DST, FOXP3, ZFHX2, IFT88, FSTL4, HYCC1, SMARCC2, ERVW-1, CSNK2A1, GNAI1, SIK2, PRR3, C22orf39, PDE4B, PDE7A, EFNA1, ZNF627, RIOK3, GBP4, NPR3, DCX, DDA1, HES5, FNDC4, NRK, TMED8, AP1S1, XPO1, MTA3, ULK2, AGBL2, MTRF1, ZNF502, NKAPD1, NFATC4, PTBP3, COL12A1, FHOD1, CAPG, SLCO5A1, APBB1, CCR5, ZNF33B, KCNIP1, ECE1, NUTM2D, AP3M1, LIN28B, GREB1L, UBR1, ARHGEF40, SEMA3F, TTC39A, SOX9, SOS1, VWA5B1, SLC17A3, ABCA1, NALF2, FRMD8, SLC35F5, FOXP2, RNF144A, UBE2W, TRAF6, TRIM63, SAMD4B, LRP4, ERP27, SMOX, ZNF225, CDK14, CAPN1, IL4R, PLD5, THOC7, PHLDB2, ABHD17B, BNIP5, BSND, ATP6V1C2, KDM5A, ESRRG, NCOA2, FRYL, ZNF516, DAB2IP, CELSR1, NECTIN1, MAP1LC3A, DNAJC2, STRADB, XCR1, TARBP2, DEPDC5, MTREX, VMA12, ALS2, ZNF700, FAM13C, FBXO45, AGO4, CCDC120, CDH12, HELLS, MAML1, WASHC4, CBX1, FANCA, OSBP, MINK1, CHIC1, MBD5, APLN, UNC13A, PTS, MEGF10, MARCHF8, PRKAA2, CCAR1, SDHAF2, ARHGDIA, COL19A1, DPF3, NCMAP, FBLN7, ATP1A2, PLSCR1, POU4F1, FAM78B, PRUNE1, DNHD1, YAF2, ABTB1, ZFP1, FN3KRP, LYRM9, CCDC27, SNRNP27, SHISA6, MLLT11, NUCKS1, PPDPFL, SUMO1, ZNF573, DAZ2, DNAH3, ZNF835, GPR26, FAM9C, KANK2, N4BP2, UGT1A1, TECTB, ITGB1, YIPF6, CIPC, SIRPB2, BBOF1, KCNH8, RALGAPA1, LPCAT3, ZNF566, ABCC5, TIMM23B, CYP4A22, RAB27A, RABGAP1, KLF12, UHMK1, ADAMTS9, MXD1, SANBR, ADAM19, NAA15, DAZ3, NUDCD3, AP1M2, ST8SIA3, RBM25, LSM14A, CAMSAP2, LPP, FPR3, RAP1GAP2, ARL16, SH3PXD2B, BBX, EIF2S2, SAMD4A, INPP5J, TRNP1, OLFM3, SV2B, TMEM63C, ZNF248, LRP5, UBIAD1, TNKS, SLC1A7, ATP1B2, ONECUT2, MYRF, PRPF39, SH3BGRL2, SLC45A3, ZG16B, LHFPL4, WASHC2C, SNX30, CTDSP1, PITPNM2, LYNX1, CNTN4, ZNF672, SLC2A1, RAB11FIP5, CEMIP2, FBF1, RIC3, ARPP21, PRDM13, MPDZ, PIEZO2, HEATR1, SEL1L, SKAP1, ADD2, STXBP5L, MKRN3, LCP1, AKAP1, POTEM, CHEK2, FAM204A, INTS3, SLC9A6, NUP205, MAGEC1, CEP350, RASSF8, OAS3, CYP2J2, RRAGD, PABIR2, GPD2, LY6K, XKRX, FDXACB1, USP14, USP53, BRCA1, NOTCH1, PAPOLG, ARHGAP32, RHOG, KIF18B, SLC25A37, SYNGR1, COQ10A, RPL37, ZNF615, MDGA2, XPO4, PNKD, PEA15, BIN2, OPHN1, ZNF398, U2AF1, RBMS2, MORC4, MATN1, CD22, CACNG7, KIF13A, PPP2R3A, NEXMIF, CRKL, ZNF132, CDH8, ARL10, CYP7A1, CYP2B6, ANKFY1, C1QTNF5, STAC, SUDS3, TSPAN18, MR1, PHF20, PANK3, CRACR2A, PNPO
